Source: Rummagene, which extracts columns of genes from supplementary tables. Genes are given as human symbols even where the study used another organism, and not in the table's order.

Genes (22): PGK1 DHCR7 RAB11A MTHFD1 IDH1 DLD AKR1B1 ENO1 QDPR BLVRB COX4I1 RAB14 ACOX1 ENOX1 IMPDH2 GBE1 G6PD AKR1C3 CDC42 GYS1 PDIA5 PRDX1
Column: gkz032.nxml--Unnamed_2
Caption: 525 potentially unconventional RBPs were significantly enriched in three functional categories (P value ≤ **1**)  A representative list of potential RBPs revealed by HuProt arrays. This list includes 53 oxidative-reductases, 17 small GTPases and 87 transcriptional and chromatin regulators. Proteins detected in previously reported RNA interactomes are labeled with ‘√’ or as indicated (10–17). Potential RBPs uniquely detected by HuProt arrays are indicated as ‘only in this study’ with maximal z-scores shown in bracketsMax z-scoreQDPRIDH1MTHFD1BLVRBACOX1IMPDH2ENOX1PDIA5AKR1B1COX4I1GBE1PGK1ENO1PRDX1AKR1C3DHCR7GYS1DLDG6PDTP53I3 (3440)DCT (32)MLYCD (13)RAB11ACDC42RAB14RAB1A (11)RABL3 (31)TRIM28 (30)GTF2I (39)CTNNB1 (14)MED8 (26)RBBP8 (45)SCMH1 (12)WT1 (13)

Paper: PMC6412114
